Paper: PMC11321040
Source: Rummagene, which extracts columns of genes from supplementary tables. Genes are given as human symbols even where the study used another organism, and not in the table's order.

Column: mbc-35-ar111-s001.pdf-8-Unnamed_2
Genes (9): PLEC, CD2AP, WARS1, C4A, CCAR1, SH3PXD2B, AMY1B, HSPA8, ALB

Column: mbc-35-ar111-s001.pdf-9-KIF5B
Genes (14): HSPA1A, CAPZB, SRI, RPL11, DCD, RPS2, CAPZA1, HSPA5, TRIM21, ACTB, DYNC1H1, NME4, CAPZA2, PCMT1

Column: mbc-35-ar111-s001.pdf-10-Unnamed_2
Genes (14): CAPZA2, PLEC, SH3BP1, SH3PXD2B, PABPC4, KIF5B, CAPZA1, WARS1, DYNC1H1, CAPZB, DDX17, SH3KBP1, CCAR1, CD2AP

Column: mbc-35-ar111-s001.pdf-11-NUFIP2
Genes (6): MAP4, SPATS2, RPL13, ATAD3A, FN1, RPL6

Column: mbc-35-ar111-s001.pdf-12-Unnamed_2
Genes (21): HSPD1, KIF5B, TUBA1A, HNRNPA1, CCAR1, SH3PXD2B, CAPZA1, CAPZB, DYNC1H1, SH3KBP1, NPM1, FLNA, PLEC, HSPA1A, HNRNPA2B1, CALML5, HSPA8, PKM, WARS1, MAP4, CD2AP

Column: mbc-35-ar111-s001.pdf-13-LGALS3
Genes (7): GAPDH, KLC1, ATAD3A, DSG1, GSE1, DSP, KDM1A

Column: mbc-35-ar111-s001.pdf-14-Unnamed_2
Genes (20): XRCC6, TMPO, CAPZA1, RPS4X, HSP90AA1, CD2AP, SH3PXD2B, SSRP1, SYNCRIP, HSPA1A, DDX5, WARS1, PABPC1, HNRNPK, HSPA5, HSPA8, CCAR1, NUCLEOLIN, SFPQ, HNRNPU

Column: mbc-35-ar111-s001.pdf-15-KIF5B
Genes (37): H3C15, RPL9, HBA1, MACROH2A1, CAPZB, MAP4, SH3KBP1, RBM25, RPL11, RPL12, BAIAP2L1, ANXA2, H2BC17, HNRNPC, SUPT16H, SH3BP1, RPS11, DYNC1H1, PARP1, SRI, RBM39, RPS18, RPL10, RBMX, CAPZA2, RPRD1B, HNRNPH3, RPLP0, PUF60, RPL23A, C4A, RPS10, HBB, NPM1, MATR3, PRDX1, RPS7

Column: mbc-35-ar111-s001.pdf-16-ATAD3A
Genes (30): RPL22, FN1, RPL18, RPL31, HNRNPR, TGM2, LAMA3, TRIM21, TOP2A, RPL35, CCDC7, RPS13, CEACAM5, HNRNPF, RPS14, RCOR1, LMNB1, RPL24, SORBS2, ELAVL1, SSBP1, LRPPRC, A2M, EPPK1, OPTN, KLC1, GOLGA4, RPL18A, RPL23, APEH

Column: mbc-35-ar111-s001.pdf-18-ACTG1
Genes (36): FN1, MACROH2A1, ACTB, CCAR1, H3C1, CAPZA1, KRT16, KRT14, ACTN4, SH3PXD2B, CD2AP, NEB, HNRNPA2B1, KRT18, AMY1B, TTN, ALB, H4C1, HSPA5, PLEC, JUP, SRI, TRRAP, TKT, TF, HRNR, LMNA, WARS1, PTBP1, H2AC4, HSPA9, HNRNPK, H2BC5, HSPA8, DDX5, DSP
